Paper: PMC3995778
Source: Rummagene, which extracts columns of genes from supplementary tables. Genes are given as human symbols even where the study used another organism, and not in the table's order.

Column: pone.0095413.s007.xlsx-Table_S4-Unnamed_56
Caption: protein (G protein) alpha z polypeptide gene (GNAZ), which was absent in Meta-GATES SN1 (**Table S4**)  Top 10 Sub-networks main features and components. (XLSX)  Click here for additional data file
Genes (9): ABCA1, ABCC11, ABLIM1, ACSS1, ACTG1, ADIPOR1, ANK1, C3, CRADD

Column: pone.0095413.s007.xlsx-Table_S4-Unnamed_57
Caption: protein (G protein) alpha z polypeptide gene (GNAZ), which was absent in Meta-GATES SN1 (**Table S4**)  Top 10 Sub-networks main features and components. (XLSX)  Click here for additional data file
Genes (45): ABCA1, ABCC8, ABLIM2, ACYP1, ADAM10, ADGRB3, ADIPOR2, ANO1, ANO10, ANO2, APBA1, APBA2, BANK1, C4A, CACNA1C, CACNA1D, CACNA1G, CACNA1H, CACNA1I, CACNA2D1, CACNB2, CD34, CFTR, CHFR, CLCA1, CNGA3, CNGA4, CRMP1, KCNMA1, KCNMB1, KRAS, MGMT, NCAM1, NELL1, NELL2, PLEKHG1, PRKG1, RASGRF1, RASGRF2, RASGRP1, RASGRP3, RUNX3, SERPINB2, ZNF202, ZNF474

Column: pone.0095413.s007.xlsx-Table_S4-Unnamed_58
Caption: protein (G protein) alpha z polypeptide gene (GNAZ), which was absent in Meta-GATES SN1 (**Table S4**)  Top 10 Sub-networks main features and components. (XLSX)  Click here for additional data file
Genes (52): ADRB1, AGAP2, ALDH7A1, ANO1, APBA2, APPL1, BCR, BRCA2, C4B, CRADD, DPYSL3, EFNB2, EFNB3, EPHA3, EPHA4, EPHB1, EPHB2, FARP2, FLT1, FLT4, FYN, KALRN, KRAS, MESP1, MESP2, MICAL2, NCK2, NELL1, NGF, NOTCH4, NRP1, NTN1, PAPSS1, PIK3R1, PLXNA1, PLXNA2, PLXNA3, PLXNA4, PLXNC1, PLXND1, POU5F1, PTPN13, RAC2, SEMA3A, SEMA3C, SEMA3D, SEMA3E, SEMA6A, SEMA7A, SRC, SYNJ1, WASL

Column: pone.0095413.s007.xlsx-Table_S4-Unnamed_59
Caption: protein (G protein) alpha z polypeptide gene (GNAZ), which was absent in Meta-GATES SN1 (**Table S4**)  Top 10 Sub-networks main features and components. (XLSX)  Click here for additional data file
Genes (53): ABCA1, ADRB1, AKAP5, ALDH9A1, ANO10, APBA1, APBB1, APP, ATP2B2, BAP1, BIK, BIN1, BRIP1, CACNA1C, CACNG2, CAMK2A, COLEC10, CRB1, DEFB112, DLG1, DLGAP1, DLGAP4, DNAH1, DNAH17, DNAH2, DNAH3, DNAH8, DNAH9, E2F1, EFNB2, ERBB4, GRB10, GRIA2, GRID2, GRIK1, GRIK2, GRIN2A, GRIN2B, KCNA2, KCNAB1, KCND2, KCND3, KCNJ10, MTMR2, PAK2, PPP1R9A, RAB5A, RIN2, RIN3, SH3GL2, SRC, TPTE2, XRCC4

Column: pone.0095413.s007.xlsx-Table_S4-Unnamed_60
Caption: protein (G protein) alpha z polypeptide gene (GNAZ), which was absent in Meta-GATES SN1 (**Table S4**)  Top 10 Sub-networks main features and components. (XLSX)  Click here for additional data file
Genes (29): ACTG1, ADGRL3, ADGRV1, ANO2, APBA1, APBB1, APP, BLK, BRCA2, BRIP1, C1QTNF2, CASP8, CD209, CDON, COLEC11, EFNB3, FGFR2, GRIK1, GRM1, GRM2, GRM3, GRM7, LSP1, NEK10, PIAS1, SLC4A7, SLC9A9, TOX3, USH2A

Column: pone.0095413.s007.xlsx-Table_S4-Unnamed_61
Caption: protein (G protein) alpha z polypeptide gene (GNAZ), which was absent in Meta-GATES SN1 (**Table S4**)  Top 10 Sub-networks main features and components. (XLSX)  Click here for additional data file
Genes (38): ABLIM1, AGAP2, APBA1, APP, APPBP2, ATP2B2, BLNK, CAMK4, CD209, CDON, COLEC12, DAPK1, DCC, DSCAM, EGFR, EPHA3, ESR1, FLRT3, FRY, FYN, GRM5, HOMER1, HOMER2, MACROD2, NCOA3, NF2, NGF, NTN1, NTN3, NTN4, PIK3R1, ROBO1, ROBO2, SEMA3A, TRIO, UNC5B, UNC5C, WASL

Column: pone.0095413.s007.xlsx-Table_S4-Unnamed_62
Caption: protein (G protein) alpha z polypeptide gene (GNAZ), which was absent in Meta-GATES SN1 (**Table S4**)  Top 10 Sub-networks main features and components. (XLSX)  Click here for additional data file
Genes (41): ANK1, APBA2, ARHGAP28, BACE1, BCR, BIK, BIN1, BLK, BLNK, CAMKK1, CBL, DCC, DHRS2, EBF1, EFNA5, EGFR, EPHA3, EPHA4, EPHA5, EPHB1, EPHB2, FAM167A, FGFR2, FYN, GNAI2, ITPR1, ITPR2, LCP2, MTMR8, NGEF, PDGFRB, PTK2B, PTPN13, RUNX1, S1PR1, SRC, STAT4, VAV2, WDFY4, XKR6, YES1

Column: pone.0095413.s007.xlsx-Table_S4-Unnamed_63
Caption: protein (G protein) alpha z polypeptide gene (GNAZ), which was absent in Meta-GATES SN1 (**Table S4**)  Top 10 Sub-networks main features and components. (XLSX)  Click here for additional data file
Genes (44): ACSS1, ADGRV1, ALDH7A1, ALDH9A1, APBB1, APP, ARHGAP28, ATP2B2, CACNA1C, CAMKK2, CHRNA7, CMIP, COMMD9, CTNND1, DNMBP, DSCAM, EBF1, EDN1, EPHB1, ESRP1, EVL, FAT1, FAT3, FJX1, FYB1, GFAP, GPR157, GRIA1, GRIK1, GRIN2B, GRM3, HOMER1, HOMER3, ISCA2, ITPR1, LAMA4, LCP2, MSRB3, PDE7B, RAPH1, ROBO1, RYR2, SHANK1, SHANK2

Column: pone.0095413.s007.xlsx-Table_S4-Unnamed_64
Caption: protein (G protein) alpha z polypeptide gene (GNAZ), which was absent in Meta-GATES SN1 (**Table S4**)  Top 10 Sub-networks main features and components. (XLSX)  Click here for additional data file
Genes (24): C3, C4B, CACNA1D, CACNG2, CDH10, CMIP, COLEC10, COLEC11, COLEC12, DAB1, DHRS2, EFNA5, EGFR, EPHB2, GPR157, GRIK1, GYPA, MAP1B, MAP2, MAPT, MASP1, SFTPC, SFTPD, SPG7

Column: pone.0095413.s007.xlsx-Table_S4-Unnamed_65
Caption: protein (G protein) alpha z polypeptide gene (GNAZ), which was absent in Meta-GATES SN1 (**Table S4**)  Top 10 Sub-networks main features and components. (XLSX)  Click here for additional data file
Genes (44): ABCC11, APBA2, APBB1, APP, APPBP2, BACE1, CACNA1G, CAMK2A, CDH13, CHRNA7, COMMD9, DAB1, EGFR, ESR1, ESRRB, ESRRG, EVL, FARP2, GNAI1, GNAI2, GPR176, GRB10, GRM1, GSK3B, HNF4A, IL1B, IL23R, LHCGR, LRP2, MAP1B, NR2F6, PID1, PPARD, RARB, RASD1, RNF114, RORA, RORB, RXRG, SYN3, TFCP2, THRA, THRB, XDH

Column: pone.0095413.s007.xlsx-Table_S4-Unnamed_66
Caption: protein (G protein) alpha z polypeptide gene (GNAZ), which was absent in Meta-GATES SN1 (**Table S4**)  Top 10 Sub-networks main features and components. (XLSX)  Click here for additional data file
Genes (53): ADIPOR1, APPL1, BAP1, C1QTNF2, CACNA1H, CAMK4, CAMKK1, CAMKK2, CDH10, CDH13, CDH18, CDH2, CDH4, CDH8, CDH9, CHFR, CPNE3, CRB1, CSNK2A1, CTNND1, DAPK1, DCC, EPHA3, ESRRB, FHIT, FLRT3, FLT1, FOXO1, GRM2, HSD17B4, IL1B, IL1R1, IL1R2, IL1RN, IL33R, JUP, LEP, MAP2, MGMT, NPHP1, NPHP3, PGM5, PRKAA1, PRKAG2, PRL, RAB5A, RARB, RETN, RUNX3, TET3, TP73, WFDC1, ZNF462

Column: pone.0095413.s007.xlsx-Table_S4-Unnamed_67
Caption: protein (G protein) alpha z polypeptide gene (GNAZ), which was absent in Meta-GATES SN1 (**Table S4**)  Top 10 Sub-networks main features and components. (XLSX)  Click here for additional data file
Genes (10): CACNA1I, CDH2, DEFB112, DNMBP, EPHA4, ESRRG, FLT4, FRY, GRM3, MAPT

Column: pone.0095413.s007.xlsx-Table_S4-Unnamed_68
Caption: protein (G protein) alpha z polypeptide gene (GNAZ), which was absent in Meta-GATES SN1 (**Table S4**)  Top 10 Sub-networks main features and components. (XLSX)  Click here for additional data file
Genes (9): CACNA2D1, CDH4, DLG1, EDN1, EPHA5, EVL, FYN, GRM7, MASP1

Column: pone.0095413.s007.xlsx-Table_S4-Unnamed_69
Caption: protein (G protein) alpha z polypeptide gene (GNAZ), which was absent in Meta-GATES SN1 (**Table S4**)  Top 10 Sub-networks main features and components. (XLSX)  Click here for additional data file
Genes (10): CACNB1, CDH6, DLG2, ENAH, EPHA6, FNDC1, GRM1, GRM8, ITSN1, MBP

Column: pone.0095413.s007.xlsx-Table_S4-Unnamed_70
Caption: protein (G protein) alpha z polypeptide gene (GNAZ), which was absent in Meta-GATES SN1 (**Table S4**)  Top 10 Sub-networks main features and components. (XLSX)  Click here for additional data file
Genes (10): ADGRL3, CACNB2, CDH8, DLGAP1, EPHB1, ESRP1, GNAI1, GRM5, KALRN, SFTPC

Column: pone.0095413.s007.xlsx-Table_S4-Unnamed_71
Caption: protein (G protein) alpha z polypeptide gene (GNAZ), which was absent in Meta-GATES SN1 (**Table S4**)  Top 10 Sub-networks main features and components. (XLSX)  Click here for additional data file
Genes (10): CD34, CDH9, DLGAP4, EPHB2, EVL, GNAI2, HOMER1, KRAS, LSP1, SFTPD

Column: pone.0095413.s007.xlsx-Table_S4-Unnamed_72
Caption: protein (G protein) alpha z polypeptide gene (GNAZ), which was absent in Meta-GATES SN1 (**Table S4**)  Top 10 Sub-networks main features and components. (XLSX)  Click here for additional data file
Genes (10): CFTR, CHFR, DNAH1, FAM167A, FAT1, GPR176, HOMER2, MESP1, NEK10, SPG7

Column: pone.0095413.s007.xlsx-Table_S4-Unnamed_73
Caption: protein (G protein) alpha z polypeptide gene (GNAZ), which was absent in Meta-GATES SN1 (**Table S4**)  Top 10 Sub-networks main features and components. (XLSX)  Click here for additional data file
Genes (9): CHFR, CPNE3, DNAH17, FAT3, FYN, GRB10, MACROD2, MESP2, PIAS1

Column: pone.0095413.s007.xlsx-Table_S4-Unnamed_74
Caption: protein (G protein) alpha z polypeptide gene (GNAZ), which was absent in Meta-GATES SN1 (**Table S4**)  Top 10 Sub-networks main features and components. (XLSX)  Click here for additional data file
Genes (9): CLCA1, CSNK2A1, DNAH2, FJX1, GNAI2, GSK3B, MICAL2, NCOA3, SLC4A7

Column: pone.0095413.s007.xlsx-Table_S4-Unnamed_75
Caption: protein (G protein) alpha z polypeptide gene (GNAZ), which was absent in Meta-GATES SN1 (**Table S4**)  Top 10 Sub-networks main features and components. (XLSX)  Click here for additional data file
Genes (9): CNGA3, CTNND1, DNAH3, FYB1, HNF4A, ITPR1, NCK2, NF2, SLC9A9

Column: pone.0095413.s007.xlsx-Table_S4-Unnamed_76
Caption: protein (G protein) alpha z polypeptide gene (GNAZ), which was absent in Meta-GATES SN1 (**Table S4**)  Top 10 Sub-networks main features and components. (XLSX)  Click here for additional data file
Genes (9): CNGA4, DAPK1, DNAH8, GFAP, IL1B, ITPR2, NELL1, NGF, TOX3

Column: pone.0095413.s007.xlsx-Table_S4-Unnamed_77
Caption: protein (G protein) alpha z polypeptide gene (GNAZ), which was absent in Meta-GATES SN1 (**Table S4**)  Top 10 Sub-networks main features and components. (XLSX)  Click here for additional data file
Genes (9): DCC, DNAH9, GRIA1, IL23R, KCNMA1, LCP2, NGF, NTN1, USH2A

Column: pone.0095413.s007.xlsx-Table_S4-Unnamed_78
Caption: protein (G protein) alpha z polypeptide gene (GNAZ), which was absent in Meta-GATES SN1 (**Table S4**)  Top 10 Sub-networks main features and components. (XLSX)  Click here for additional data file
Genes (8): E2F1, FHIT, GRIK1, KCNMB1, LHCGR, MTMR8, NOTCH4, NTN3

Column: pone.0095413.s007.xlsx-Table_S4-Unnamed_79
Caption: protein (G protein) alpha z polypeptide gene (GNAZ), which was absent in Meta-GATES SN1 (**Table S4**)  Top 10 Sub-networks main features and components. (XLSX)  Click here for additional data file
Genes (8): ERBB4, FOXO1, GRIN2B, KRAS, LRP2, NGEF, NRP1, NTN4

Column: pone.0095413.s007.xlsx-Table_S4-Unnamed_80
Caption: protein (G protein) alpha z polypeptide gene (GNAZ), which was absent in Meta-GATES SN1 (**Table S4**)  Top 10 Sub-networks main features and components. (XLSX)  Click here for additional data file
Genes (8): ADGRA2, GATAD2A, GRM1, LARGE1, NOS1AP, NRP2, OPRK1, PAX5

Column: pone.0095413.s007.xlsx-Table_S4-Unnamed_81
Caption: protein (G protein) alpha z polypeptide gene (GNAZ), which was absent in Meta-GATES SN1 (**Table S4**)  Top 10 Sub-networks main features and components. (XLSX)  Click here for additional data file
Genes (8): GRB10, GRM3, HSD17B4, MGMT, NR2F6, NTN1, PDGFRB, PIK3R1

Column: pone.0095413.s007.xlsx-Table_S4-Unnamed_82
Caption: protein (G protein) alpha z polypeptide gene (GNAZ), which was absent in Meta-GATES SN1 (**Table S4**)  Top 10 Sub-networks main features and components. (XLSX)  Click here for additional data file
Genes (8): GRIA1, GRM5, IL18R1, MYOCD, NR4A1, PAK2, PLCG2, RGMA

Column: pone.0095413.s007.xlsx-Table_S4-Unnamed_83
Caption: protein (G protein) alpha z polypeptide gene (GNAZ), which was absent in Meta-GATES SN1 (**Table S4**)  Top 10 Sub-networks main features and components. (XLSX)  Click here for additional data file
Genes (8): GRIA2, HOMER1, IL1B, NCAM1, PAPSS1, PID1, PTK2B, ROBO1

Column: pone.0095413.s007.xlsx-Table_S4-Unnamed_84
Caption: protein (G protein) alpha z polypeptide gene (GNAZ), which was absent in Meta-GATES SN1 (**Table S4**)  Top 10 Sub-networks main features and components. (XLSX)  Click here for additional data file
Genes (8): GRID2, HOMER3, IL1R1, NELL1, PIK3R1, PPARD, PTPN13, ROBO2

Column: pone.0095413.s007.xlsx-Table_S4-Unnamed_85
Caption: protein (G protein) alpha z polypeptide gene (GNAZ), which was absent in Meta-GATES SN1 (**Table S4**)  Top 10 Sub-networks main features and components. (XLSX)  Click here for additional data file
Genes (8): GRIK1, IL1R2, ISCA2, NELL2, PLXNA1, RARB, RUNX1, SEMA3A

Column: pone.0095413.s007.xlsx-Table_S4-Unnamed_86
Caption: protein (G protein) alpha z polypeptide gene (GNAZ), which was absent in Meta-GATES SN1 (**Table S4**)  Top 10 Sub-networks main features and components. (XLSX)  Click here for additional data file
Genes (8): GRIK2, IL33R, ITPR1, PLEKHG1, PLXNA2, RASD1, S1PR1, TRIO

Column: pone.0095413.s007.xlsx-Table_S4-Unnamed_87
Caption: protein (G protein) alpha z polypeptide gene (GNAZ), which was absent in Meta-GATES SN1 (**Table S4**)  Top 10 Sub-networks main features and components. (XLSX)  Click here for additional data file
Genes (8): GRIN2A, IL1RN, LAMA4, PLXNA3, PRKG1, RNF114, SRC, UNC5B

Column: pone.0095413.s007.xlsx-Table_S4-Unnamed_88
Caption: protein (G protein) alpha z polypeptide gene (GNAZ), which was absent in Meta-GATES SN1 (**Table S4**)  Top 10 Sub-networks main features and components. (XLSX)  Click here for additional data file
Genes (8): GRIN2B, JUP, LCP2, PLXNA4, RASGRF1, RORA, STAT4, UNC5C

Column: pone.0095413.s007.xlsx-Table_S4-Unnamed_89
Caption: protein (G protein) alpha z polypeptide gene (GNAZ), which was absent in Meta-GATES SN1 (**Table S4**)  Top 10 Sub-networks main features and components. (XLSX)  Click here for additional data file
Genes (8): KCNA2, LEP, MSRB3, PLXNC1, RASGRF2, RORB, VAV2, WASL

Column: pone.0095413.s007.xlsx-Table_S4-Unnamed_90
Caption: protein (G protein) alpha z polypeptide gene (GNAZ), which was absent in Meta-GATES SN1 (**Table S4**)  Top 10 Sub-networks main features and components. (XLSX)  Click here for additional data file
Genes (7): KCNAB1, MGMT, PDE7B, PLXND1, RASGRP1, RXRG, WDFY4

Column: pone.0095413.s007.xlsx-Table_S4-Unnamed_91
Caption: protein (G protein) alpha z polypeptide gene (GNAZ), which was absent in Meta-GATES SN1 (**Table S4**)  Top 10 Sub-networks main features and components. (XLSX)  Click here for additional data file
Genes (7): KCND2, NPHP1, POU5F1, RAPH1, RASGRP3, SYN3, XKR6

Column: pone.0095413.s007.xlsx-Table_S4-Unnamed_92
Caption: protein (G protein) alpha z polypeptide gene (GNAZ), which was absent in Meta-GATES SN1 (**Table S4**)  Top 10 Sub-networks main features and components. (XLSX)  Click here for additional data file
Genes (7): KCND3, NPHP3, PTPN13, ROBO1, RUNX3, TFCP2, YES1

Column: pone.0095413.s007.xlsx-Table_S4-Unnamed_93
Caption: protein (G protein) alpha z polypeptide gene (GNAZ), which was absent in Meta-GATES SN1 (**Table S4**)  Top 10 Sub-networks main features and components. (XLSX)  Click here for additional data file
Genes (6): KCNJ10, PGM5, RAC2, RYR2, SERPINB2, THRA

Column: pone.0095413.s007.xlsx-Table_S4-Unnamed_94
Caption: protein (G protein) alpha z polypeptide gene (GNAZ), which was absent in Meta-GATES SN1 (**Table S4**)  Top 10 Sub-networks main features and components. (XLSX)  Click here for additional data file
Genes (6): MTMR2, PRKAA1, SEMA3A, SHANK1, THRB, ZNF202

Column: pone.0095413.s007.xlsx-Table_S4-Unnamed_95
Caption: protein (G protein) alpha z polypeptide gene (GNAZ), which was absent in Meta-GATES SN1 (**Table S4**)  Top 10 Sub-networks main features and components. (XLSX)  Click here for additional data file
Genes (6): PAK2, PRKAG2, SEMA3C, SHANK2, XDH, ZNF474

Column: pone.0095413.s006.xlsx-Table_S3-Unnamed_0
Caption: top SN1 had a 97.6% of concordance in gene structure and interactions (see also **Table S3**)  Gene structure concordance for the main sub-network (SN1) across module search iterations. (XLSX)  Click here for additional data file
Genes (49): ADGRB3, ADGRG4, ADGRL3, ADORA1, ATP2B2, BSN, CAMK2A, CAMK2B, CAMK2D, CAMK2G, CNR1, GNA12, GNA14, GNA15, GNAO1, GNAQ, GNAS, GNAZ, GNB5, GPR37L1, GPRC5B, GRIA1, GRIA2, GRIA4, GRID2, GRIK1, GRIN2A, GRIN2B, GRM1, GRM3, GRM4, GRM6, GRM7, GRM8, HOMER2, ITPR1, LSP1, MAP2K4, PIAS1, PIAS2, PLCB4, PRKCA, RGS7, SHANK1, SHANK2, SLC1A3, SLC9A9, SUCLG1, TAAR2
